Paper: PMC11118449
Gene lists read by software from the paper's tables and supplementary files (Rummagene). Names were converted to human gene symbols, whatever the organism studied; row order is not kept.

Column: media-1.docx-0-Gene_name
Genes (6): CHAT MAG MAP2 PPIA TMEM119 TUBB3
